Paper: PMC9786770
Gene lists read by software from the paper's tables and supplementary files (Rummagene). Names were converted to human gene symbols, whatever the organism studied; row order is not kept.

Column: INZ2-17-1162-s002.xls-Degree_of_population_network-Gene_name
Caption: and 15% of genes as hub genes in population and species network, respectively (Table **S5**)  Click here for additional data file
Genes (412): AACS, AADAT, ABHD8, ABI3BP, ACAA1, ACLY, ACOX2, ACTA1, ADCY9, ADGRG1, ADPRH, ADPRM, AFF1, AFG1L, AHDC1, AKAP1, AKAP6, ALG11, ALS2, AMPD1, AMPD3, ANAPC5, ANK3, ANO8, APH1A, AQP4, ASB10, ASB12, ASB14, ASB2, ASB4, ASB6, ATF7IP, ATL3, ATP9A, ATRX, BAHD1, BBS2, BCAP29, BCAS3, BCL6, BEST3, BIN1, BNIP3, BRAT1, BRPF1, BTG1, BZW1, C5orf15, CADM3, CAND1, CASC3, CASQ2, CAV3, CCDC88C, CCNF, CD38, CDC16, CDK1, CDK9, CEP76, CEP85, CERS2, CHAF1A, CHD2, CHD6, CHERP, CHMP6, CHPF2, CIDEA, CLCF1, CLCN1, CLCN4, CLCN7, CLIP1, CLIP4, CLSTN3, CLUH, CLYBL, CNOT8, COG4, COMT, COPB1, COQ4, CPT2, CREG1, CSRP1, CSTF1, CTC1, CTNS, CTR9, CUL1, DCN, DCPS, DCUN1D2, DDX51, DGAT2, DHX37, DHX38, DKC1, DLD, DOK5, DRAM2, DRC4, DUSP29, DVL1, DVL3, EGF, EIF1B, ELFN1, ELL, ELP4, ENPP4, EPDR1, EPN3, ESR1, ESRRG, ETNK2, EXOC6, EYA1, FAF2, FBXL4, FBXO40, FBXO6, FCF1, FHL3, FHOD1, FKBP3, FNBP1, FNDC4, FRMD3, FSD1L, FYCO1, FZD9, GALM, GAR1, GATB, GFM1, GFOD2, GID4, GINM1, GIT1, GPAM, GPC4, GPSM2, GRIP2, GTF2B, HAUS6, HBB, HDHD2, HDHD5, HEMGN, HGS, HK2, HMCN2, HNRNPK, HSPB2, IDH3A, IKZF5, IL6R, ITPKB, JPH2, KCMF1, KCNT1, KCTD3, KCTD6, KLC1, KLHL7, KLHL8, KMT5A, KY, LAMA4, LDHA, LGI1, LGMN, LIMK1, LIPE, LMOD2, LMOD3, LSG1, LUZP2, MAF, MCAM, MED12, MED17, MED28, MEF2C, MERTK, MFGE8, MIA3, MICU1, MIEF2, MIPEP, MKLN1, MKNK1, MMP9, MMRN2, MSH2, MSTN, MTUS1, MUTYH, MYBPH, MYC, MYG1, MYLK2, MYLK4, MYO10, MYOM1, MYOZ3, N4BP1, NAA25, NAT10, NCDN, NCKAP1, NCKAP1L, NDE1, NDST1, NEFL, NEGR1, NEO1, NFKB2, NIN, NLE1, NOC2L, NOCT, NOL6, NPC1, NPLOC4, NR1D2, NR2C1, NR4A1, NTMT2, NUBP2, NUCB2, NUDT21, NUDT3, NUP54, NUP62, NUP88, NXPH2, ODR4, OS9, OSER1, P2RX1, P2RY2, P4HB, PALB2, PALMD, PANK1, PAQR9, PARVB, PCF11, PCIF1, PDE8A, PDP1, PDS5B, PERM1, PEX16, PGAM1, PHF13, PLCB1, PLCD4, PLCL1, PMM1, PNO1, POGLUT2, POLR1E, POLR2L, PPIG, PPIP5K1, PPM1M, PPTC7, PRELP, PROB1, PRPF18, PRPF3, PRR33, PRR5L, PSMD1, PSMD2, PSMD3, PSMD6, PSMG2, PTPRN, PUS10, PWP1, RAB14, RAB18, RAB1A, RAB2A, RAB30, RAD18, RAP2B, RAPSN, RARA, RASGRP3, RBKS, RBM20, RBM38, RBM43, RCL1, REXO4, RFTN2, RGP1, RIOX1, RIOX2, RNF8, RORB, RTCB, RXRA, RXYLT1, SATB2, SBK1, SBK2, SCN2A, SCN4B, SCP2, SCRIB, SCYL3, SEC13, SEMA3C, SENP5, SERPINF1, SETD6, SF3B4, SGSM2, SHC1, SLC25A10, SLC25A27, SLC30A4, SLC66A1, SLK, SMARCB1, SMOX, SMYD1, SNX16, SNX29, SNX3, SNX33, SOCS2, SPEG, SPEN, SRBD1, SRP54, SRRD, SRSF7, STUM, SUCO, SUGP2, SYNPO, TAF1, TBC1D32, TBL3, TENT4B, TEX10, TFAP4, TFB2M, TGFB3, TIMP2, TIPIN, TMBIM1, TMC7, TMOD1, TNIK, TNNC1, TOB1, TP53BP2, TRAF7, TRAK1, TRAK2, TRMT1L, TRMT44, TRMT5, TRPC5, TSNAX, TTLL7, TUB, TUBGCP6, TWF2, TXLNB, TXNRD1, TYRP1, UBE4A, UBE4B, UBL7, UBXN4, UCK1, UCK2, UCKL1, UPP2, URB2, UTP23, UTP3, UTP6, VEGFD, VNN2, VPS51, VPS54, WDFY1, WDR26, WDR4, WDR43, WDR75, WFS1, WIPI2, WNK2, WNT2B, WSCD1, XPOT, YPEL2, ZFYVE28, ZMIZ2

Column: INZ2-17-1162-s002.xls-Degree_of_species_network-Gene_name
Caption: and 15% of genes as hub genes in population and species network, respectively (Table **S5**)  Click here for additional data file
Genes (864): AACS, AAGAB, AAK1, ABCB6, ABCC8, ABCF2, ABI3, ABTB2, ACAP2, ACER3, ACOT9, ACOX2, ACTA1, ACYP1, ACYP2, ADAP2, ADD2, ADRA2A, AFF1, AGFG1, AGPS, AHR, AIFM1, AIMP1, AKAP1, AKAP6, ALG3, ALS2, AMOT, ANAPC10, ANAPC15, ANAPC16, ANK1, ANO10, ANO5, ANO8, ANXA4, ANXA7, AOC3, AP1AR, AP2B1, AP2M1, AP3B1, AP3M2, AP3S2, AP4B1, APH1A, API5, APLP2, AQP3, AQP4, ARHGAP45, ARID2, ARIH2, ARL8B, ARMC1, ARMC7, ARNT, ASAH1, ASAP1, ASAP2, ASB10, ASB2, ASCC1, ASH1L, ASH2L, ATE1, ATF2, ATF7IP, ATG7, ATP6V0C, ATRX, AUTS2, BAG5, BANF1, BANP, BAP1, BATF3, BAZ2B, BBS2, BCAP29, BCAS3, BCL10, BCL6, BCL9L, BCOR, BCR, BECN1, BMPR2, BNIP3, BORA, BPNT2, BPTF, BRAF, BRAT1, BRCA1, BRD9, BRF2, BRPF3, BSN, BTG1, BUB3, BUD31, BZW1, C12orf57, C1QBP, C5AR1, CABP2, CALR, CANT1, CASP6, CASP7, CBR4, CBX5, CBX6, CCN5, CCNG1, CD109, CD36, CD38, CDAN1, CDC16, CDC42EP1, CDH11, CDK12, CDK13, CDK7, CDK9, CDV3, CEP57, CERS2, CGNL1, CHD2, CHD5, CHD6, CHFR, CHPF2, CHUK, CIB1, CKAP4, CLCN1, CLCN4, CLCN7, CLIC4, CLIP2, CLN5, CLSTN1, CLUH, CNOT7, CNST, CNTN4, COA8, COASY, COG7, COL4A3, COPB1, COPE, COPS4, COX10, COX5B, CPEB4, CPT1A, CPT1C, CR1, CREG1, CRTC1, CSE1L, CSN2, CTCF, CTNS, CTR9, CTSA, CUL1, CWC27, CWF19L1, DAPK3, DCAF4, DCAF5, DCPH1, DCPS, DDA1, DDB1, DDX11, DDX17, DDX42, DECR1, DET1, DGAT2, DGKE, DGKH, DHX36, DHX8, DIDO1, DIP2B, DIPK2B, DKC1, DLL4, DOCK9, DOK2, DOLK, DPH1, DPP7, DPYD, DRG1, DTX3, DUS1L, DUT, EDNRA, EDRF1, EED, EEF1B2, EEF1D, EFNB1, EHD3, EIF2A, EIF2D, EIF3C, EIF3D, EIF3H, EIF3L, ELK3, ELMO2, ELOF1, ELP4, ELP6, EMC4, EMSY, ENPP4, ENPP5, ENY2, EOGT, EPAS1, EPB42, EPC1, EPS8, ERCC5, ERCC8, ERG, ERH, ESAM, ESR1, ESRRG, ETV5, EVA1C, EXD2, EXOC1, EXOC6, FANCE, FARP1, FBLN1, FBXL4, FBXO3, FBXO40, FBXO6, FEN1, FEZ1, FGD3, FGD5, FIG4, FIGN, FITM2, FKBP5, FKTN, FLAD1, FLI1, FLNB, FMNL2, FNBP1, FNBP4, FOSB, FOXJ2, FRRS1, FRZB, FSD1L, FSTL3, FUT8, FYCO1, FZD7, GALK2, GATA2, GCNA, GCSH, GFI1B, GFOD2, GFPT1, GGH, GID4, GIGYF2, GINS3, GLRX5, GNPNAT1, GOPC, GPAM, GPR61, GPT, GRHPR, GRIK5, GSTA2, GSTCD, GTSE1, GUF1, HABP4, HACE1, HBB, HCN2, HDAC2, HDAC8, HDHD5, HELZ, HELZ2, HEMGN, HEPH, HIGD2A, HIPK1, HIPK2, HK1, HM13, HMOX2, HPGDS, HPSE, HSDL2, HTT, IBTK, ICAM5, ID2, IER5, IFT22, IGSF3, IKZF1, IMP4, INF2, ING2, INTS9, IPMK, IRAG2, IRF4, ITGAM, ITPK1, ITPKA, ITPKB, ITPR1, ITPRID2, IVD, JAGN1, JCAD, JPH2, KALRN, KAT7, KCMF1, KCNA4, KCNH4, KCNV2, KCTD2, KCTD8, KDM2B, KDM7A, KIF1B, KIF3C, KLF3, KLF4, KLRG1, KMT2C, KNTC1, KY, LAMA4, LAMP1, LATS2, LDB1, LDB2, LDLRAP1, LGMN, LIG3, LIMK2, LIN7B, LIPE, LMBR1, LMF2, LMO2, LMOD3, LONP2, LOXL1, LPIN2, LRIG2, LRRC4, LRRK1, LSG1, LSM4, LYAR, LYN, LYRM2, MACF1, MADD, MAEA, MAGT1, MAK, MAK16, MAL, MAML1, MAML2, MAPDA, MAPK3, MAPKAP1, MAST2, MAST3, MBNL1, MCAM, MCM4, MCMBP, MCUR1, MEAF6, MED13, MED19, MED20, MED21, MED23, MED24, MED27, MEF2C, MEGF9, MEX3B, MFAP1, MFSD1, MGAT1, MGAT2, MIEF1, MIEN1, MIER1, MIGA1, MIIP, MKNK1, MKS1, MLH3, MLST8, MMP28, MMRN2, MMS19, MOB1B, MOCS1, MPHOSPH9, MPPE1, MRC2, MSH2, MSRB3, MSTN, MTA3, MTCL1, MTFR2, MTMR6, MTPAP, MTPN, MUL1, MYCBP, MYCT1, MYG1, MYH11, MYLK, MYO10, MYO1C, MYO1D, MYO5A, MYOF, MYOZ3, MYRIP, MYSM1, N4BP2, NACA, NAT10, NAV1, NBEA, NCKAP1L, NCOA7, NEFL, NEFM, NEK2, NEK8, NELFB, NEMP2, NFKB2, NFYA, NGEF, NGLY1, NIBAN1, NICN1, NIP7, NIPA2, NKRF, NMT1, NOB1, NOLC1, NOP16, NOP58, NPHP1, NPLOC4, NPR1, NRBF2, NRBP1, NRDC, NRP2, NSD1, NSG1, NSMF, NTMT2, NUAK1, NUDT3, NUP35, NUP54, NUP88, NUTF2, NXN, OAT, OAZ1, OGG1, ORC6, OSBP2, OTUD3, OXLD1, P2RX1, P4HTM, PALD1, PALLD, PALM, PALM2AKAP2, PALMD, PAQR7, PAQR9, PCBP3, PCDH1, PCGF1, PCNA, PCSK6, PDCD2, PDCD6, PDCL3, PDP1, PDP2, PDS5B, PEX10, PEX13, PGPEP1, PHC2, PHF10, PHF12, PHF19, PHRF1, PI4KA, PI4KB, PIGC, PIGS, PIK3C2A, PIK3R2, PLAT, PLCB4, PLCG1, PLCG2, PLIN2, PLRG1, PMM2, PMS2, PMVK, PNKD, PNO1, POFUT3, POFUT4, POLR1C, POLR1D, POLR1F, POLR2L, PPIA, PPIL3, PPIP5K1, PPM1A, PPP6R3, PPTC7, PPWD1, PRDM4, PRDX4, PRELP, PREX1, PRPF18, PRPF3, PRR18, PRR33, PRR5L, PSIP1, PSMD1, PSMD2, PSMD6, PSMG2, PTBP1, PTBP2, PTH2, PTPRG, PTPRJ, PTPRU, PUM1, RAB14, RAB1A, RAB24, RAB2A, RAB7A, RAD18, RAP1A, RAPSN, RBFA, RCC1, RCL1, RD3, RDH5, RER1, RERE, REV1, RFC3, RFC5, RFFL, RFK, RFTN2, RFX2, RGS12, RGS3, RGSL1, RHAG, RHD, RHOG, RHOU, RIOK1, RIT1, RNASE8, RNF14, RNF25, RNF34, RNFT1, ROCK1, RPAP1, RPN1, RPRD2, RPRM, RRAGA, RSL24D1, RTCB, RUNDC1, RUNX1T1, RUSC2, RWDD3, RXRA, SAFB2, SAMD8, SAT1, SBNO2, SCN2A, SCP2, SCRIB, SCYL3, SDC3, SDK1, SELENOK, SEMA3C, SENP8, SESN1, SESN3, SETD5, SGF29, SGK3, SH2B3, SHE, SIDT2, SIK3, SIX4, SKA3, SLC1A4, SLC25A16, SLC25A28, SLC25A37, SLC30A10, SLC30A4, SLC37A2, SLC38A11, SLC44A3, SLC46A2, SLC66A1, SLC67A2, SLC9D1, SLK, SMAD6, SMAD7, SMARCB1, SMC3, SMC5, SMG5, SMNDC1, SMOX, SMPDL3A, SMTN, SNIP1, SNRK, SNRPD1, SNX1, SNX10, SNX12, SNX13, SNX16, SNX20, SOX13, SOX6, SPCS3, SPHK1, SRBD1, SRPK1, SRRD, SRRM1, SSBP3, SSRP1, SSU72, STAG2, STBD1, STK10, STK26, STRBP, STX6, STYX, SULF2, SUMO1, SUN2, SUPV3L1, SURF1, SVBP, SYDE2, SYNC, SYNE1, SYNE3, TACC1, TAF11, TAF12, TAL1, TAMM41, TANC2, TAOK3, TBCEL, TBX3, TCEA3, TCF12, TDRKH, TECRL, TECTA, TEK, TELO2, TEX10, TFDP2, TFRC, TGM2, THAP5, THSD1, TIMM10, TIMM9, TIMP2, TIMP3, TLN1, TLR6, TMBIM1, TMC7, TMCO1, TMEM67, TMLHE, TMOD3, TMUB1, TMX4, TNIK, TNKS2, TNPO1, TNPO3, TOMM20, TOMM34, TOR1B, TOR3A, TPP2, TPR, TPRG1L, TPT1, TPTE2, TRAF1, TRAK2, TRIM24, TRIM7, TRIOBP, TRIP4, TRMT1L, TRMT44, TRMT5, TRNT1, TSNAX, TSPO, TSR1, TTC3, TTC38, TTF2, TTLL4, TTLL7, TTPA, TTPAL, TUBGCP6, TYRP1, TYW2, UBA1, UBAC1, UBE2B, UBE2H, UBE2K, UBE2Z, UBE3B, UBE4B, UBQLN2, UBR1, UBXN4, UNK, UPP2, UQCC1, UTP15, UTP25, UTP3, VAMP7, VAPA, VASH1, VEGFD, VMP1, VPS18, VPS28, VPS53, VPS54, VPS8, VWA8, WBP2, WBP4, WDFY2, WDR26, WDR45B, WDR5, WDR73, WDR75, WDR77, WDR91, WDTC1, WEE2, WIPI2, WNK2, WNK4, WNT5A, WSB2, WTIP, XKR8, XPA, XPC, XYLT2, YIPF3, YIPF4, ZBTB3, ZFHX3, ZFP2, ZFPM1, ZMIZ2, ZMYM2, ZNFX1, ZNG1A, ZPR1, ZYX, ZZZ3

Column: INZ2-17-1162-s001.xls-Pa_mo_H_VS_Pa_mo_L-gene_name
Caption: and 2457 DEGs shared in 2 snow finches comparing to lowland tree sparrow (Table **S2**)  Click here for additional data file
Genes (540): AACS, AADAT, ABHD8, ABI3BP, ACAA1, ACACB, ACLY, ACOX2, ACOX3, ACTA1, ACVR1, ADCK1, ADCY9, ADGRG1, ADHFE1, ADPRH, ADPRM, AFF1, AFG1L, AHDC1, AKAP1, AKAP6, ALG11, ALS2, AMPD1, AMPD3, ANAPC5, ANK3, ANO8, ANXA11, ANXA4, AP1B1, AP3B2, AP3M2, AP4S1, APH1A, AQP4, ARCN1, ASB10, ASB12, ASB14, ASB2, ASB4, ASB6, ASPH, ATF7IP, ATL3, ATP9A, ATRX, BACE1, BAHD1, BBS2, BCAP29, BCAR1, BCAS3, BCL6, BEST3, BIN1, BNIP3, BRAP, BRAT1, BRPF1, BTD, BTG1, BZW1, BZW2, C5orf15, CADM3, CAND1, CAP1, CASC3, CASQ2, CAV3, CBLN1, CBX4, CCDC88C, CCNF, CCNT1, CCR10, CD38, CDC16, CDC42EP4, CDK1, CDK9, CDT1, CEP76, CEP85, CERS2, CHAF1A, CHD2, CHD6, CHERP, CHMP6, CHPF2, CHPT1, CIDEA, CLCF1, CLCN1, CLCN4, CLCN7, CLIP1, CLIP4, CLSTN3, CLU, CLYBL, CNOT8, COG4, COMT, COPB1, COQ4, COX5B, CPSF6, CPT2, CRADD, CREG1, CSRP1, CSTF1, CTC1, CTNS, CTR9, CUBN, CUL1, CYCS, DCN, DCPS, DCUN1D2, DDX51, DGAT2, DHX37, DHX38, DKC1, DLD, DNTT, DOK5, DRAM2, DRC4, DUSP29, DVL1, DVL3, EGF, EIF1B, ELFN1, ELL, ELP4, ENPP4, EPDR1, EPN3, ERN2, ESR1, ESRRG, ETFRF1, ETNK2, ETS2, EXOC6, EYA1, FAF2, FBXL4, FBXO21, FBXO40, FBXO6, FCF1, FHL1, FHL3, FHOD1, FKBP3, FNBP1, FNDC4, FOXD2, FRMD3, FSD1L, FURIN, FYCO1, FZD9, GALM, GAR1, GATB, GFM1, GFOD2, GID4, GINM1, GIT1, GMEB2, GPAM, GPC4, GPD1L, GPSM2, GRIK5, GRIP2, GSTA3, GTF2B, HAUS6, HBB, HDHD2, HDHD5, HEMGN, HEPH, HGS, HK2, HMCN2, HNRNPK, HSPB2, IDH3A, IFRD1, IFT80, IGFN1, IKZF5, IL16, IL1R2, IL6R, IQCB1, IRS1, ITPKB, IVNS1ABP, JPH2, KCMF1, KCNT1, KCTD3, KCTD6, KIF25, KLC1, KLHL7, KLHL8, KMT5A, KY, LACTB, LAMA4, LDHA, LGI1, LGMN, LIMK1, LIPE, LMOD2, LMOD3, LPAR4, LSG1, LUZP2, MAF, MAFF, MAP4, MAP7, MCAM, MED12, MED17, MED28, MEF2C, MERTK, MFGE8, MIA3, MICU1, MIEF2, MIP, MIPEP, MKLN1, MKNK1, MMP9, MMRN2, MRM2, MSH2, MSTN, MTUS1, MUTYH, MYBPH, MYC, MYG1, MYH1, MYLK2, MYLK4, MYO10, MYOM1, MYOZ3, N4BP1, NAA25, NAT10, NCDN, NCKAP1, NCKAP1L, NDE1, NDST1, NDUFAF1, NEFL, NEGR1, NEO1, NETO2, NFKB2, NFKBIZ, NFYC, NIN, NLE1, NOC2L, NOCT, NOL6, NPC1, NPFFR1, NPLOC4, NR1D2, NR2C1, NR4A1, NRBP1, NRSN1, NTMT2, NUBP2, NUCB2, NUDT21, NUDT3, NUP43, NUP54, NUP62, NUP88, NUP98, NXPH2, ODF2L, ODR4, OS9, OSER1, P2RX1, P2RY2, P4HA1, P4HB, PALB2, PALMD, PANK1, PAQR9, PARK7, PARP1, PARVB, PBLD, PCCA, PCF11, PCIF1, PDCD2, PDCD6, PDE8A, PDP1, PDS5B, PERM1, PEX16, PGAM1, PHF13, PIGG, PIK3R1, PIM3, PLCB1, PLCD4, PLCL1, PMM1, PNO1, POGLUT2, POLR1E, POLR2L, PPIG, PPIP5K1, PPM1M, PPRC1, PPTC7, PRDX3, PRELP, PROB1, PRPF18, PRPF3, PRR33, PRR5L, PRRX1, PSMD1, PSMD2, PSMD3, PSMD5, PSMD6, PSMG2, PTPRN, PUS10, PWP1, RAB14, RAB18, RAB1A, RAB20, RAB2A, RAB30, RAB3A, RAD1, RAD18, RAI2, RAP2B, RAPSN, RARA, RASGRP3, RBKS, RBM20, RBM38, RBM43, RBM4B, RCL1, REEP1, REXO4, RFTN2, RGP1, RIOX1, RIOX2, RNF8, RNFT1, RORB, RTCB, RTN4R, RUFY3, RXRA, RXYLT1, SAFB, SATB2, SBK1, SBK2, SCN2A, SCN4B, SCP2, SCRIB, SCYL3, SEC13, SELENOO, SENP5, SERPINF1, SETD6, SF3B4, SGSM2, SHC1, SLC25A10, SLC25A15, SLC25A27, SLC30A4, SLC43A2, SLC44A2, SLC46A2, SLC49A4, SLC66A1, SLC67A2, SLK, SMARCB1, SMOX, SMYD1, SMYD2, SNTB1, SNX16, SNX29, SNX3, SNX33, SOAT1, SOCS2, SOCS3, SPEG, SPEN, SRBD1, SRMS, SRP54, SRPK2, SRRD, SRSF7, SRXN1, STAT3, STK11, STUM, SUCO, SUGP2, SUN1, SYNPO, TACC2, TAF1, TBC1D32, TBL3, TCHH, TENT4B, TES, TEX10, TFAP4, TFB2M, TGFB3, TIAM2, TICRR, TIMP2, TIPIN, TLE5, TMBIM1, TMC7, TMOD1, TNIK, TNNC1, TNNC2, TNNI2, TNNT3, TOB1, TP53BP2, TRAF3, TRAF7, TRAK1, TRAK2, TRIB1, TRIM8, TRMT1L, TRMT44, TRMT5, TRPC5, TSNAX, TTLL7, TUB, TUBGCP6, TWF2, TXLNB, TXNRD1, TYRP1, UACA, UBE4A, UBE4B, UBL7, UBXN4, UCK1, UCK2, UCKL1, UGDH, UPP2, URB2, UTP23, UTP3, UTP6, VEGFD, VNN2, VPS51, VPS54, WDFY1, WDR26, WDR4, WDR43, WDR75, WFS1, WIPI2, WNK2, WNT2B, WSCD1, WWP2, XPOT, YPEL2, ZFYVE28, ZMAT4, ZMIZ2, ZUP1

Column: INZ2-17-1162-s001.xls-Pa_ru_VS_Pa_mo_L-Unnamed_1; INZ2-17-1162-s001.xls-Pa_ru_VS_Pa_mo_L-Unnamed_7
Caption: and 2457 DEGs shared in 2 snow finches comparing to lowland tree sparrow (Table **S2**)  Click here for additional data file
Genes (1325): AACS, AAGAB, AAK1, AATF, ABCA1, ABCB6, ABCC8, ABCD4, ABCF2, ABHD5, ABHD6, ABI3, ABTB2, ACAA1, ACAP2, ACE, ACER3, ACOT1, ACOT9, ACOX2, ACSF2, ACSM3, ACSS3, ACTA1, ACYP1, ACYP2, ADA, ADA2, ADAP2, ADD2, ADK, ADPRM, ADRA2A, AFF1, AGFG1, AGGF1, AGPS, AHR, AIFM1, AIMP1, AKAP1, AKAP6, ALCAM, ALG3, ALS2, AMH, AMOT, ANAPC10, ANAPC15, ANAPC16, ANK1, ANO10, ANO5, ANO8, ANXA11, ANXA4, ANXA7, AOC3, AP1AR, AP2B1, AP2M1, AP3B1, AP3M2, AP3S2, AP4B1, AP4S1, APBB3, APEH, APH1A, API5, APLP2, AQP3, AQP4, ARHGAP45, ARID2, ARIH2, ARL8B, ARMC1, ARMC2, ARMC7, ARNT, ARSG, ASAH1, ASAP1, ASAP2, ASB10, ASB2, ASCC1, ASH1L, ASH2L, ASPH, ATE1, ATF2, ATF7IP, ATG12, ATG13, ATG4B, ATG7, ATP6V0C, ATP9A, ATRX, AUTS2, AVEN, BAG2, BAG5, BAHD1, BANF1, BANP, BAP1, BARD1, BATF3, BAZ2B, BBS2, BCAP29, BCAS3, BCL10, BCL6, BCL9L, BCOR, BCR, BECN1, BEST3, BMP4, BMPR2, BNIP3, BOP1, BORA, BPNT2, BPTF, BRAF, BRAT1, BRCA1, BRD9, BRF2, BRPF3, BSN, BTG1, BTG2, BUB1, BUB3, BUD31, BZW1, C12orf57, C1QBP, C5AR1, C5orf15, CABP2, CALB2, CALD1, CALR, CALU, CAND1, CANT1, CASP6, CASP7, CBR4, CBS, CBX5, CBX6, CCDC88C, CCL3, CCM2, CCN2, CCN5, CCNB2, CCNG1, CCNL1, CCSAP, CD109, CD34, CD36, CD38, CD3D, CD46, CD58, CDAN1, CDC16, CDC37, CDC42EP1, CDH11, CDK1, CDK12, CDK13, CDK5, CDK7, CDK9, CDV3, CDYL2, CEMIP2, CENPC, CENPN, CENPV, CEP44, CEP57, CEP68, CERS2, CFAP251, CFLAR, CGNL1, CHAC1, CHAF1A, CHD2, CHD5, CHD6, CHERP, CHFR, CHMP6, CHPF2, CHPT1, CHUK, CIAO2B, CIB1, CILK1, CISD1, CISD2, CKAP4, CLCN1, CLCN4, CLCN7, CLIC4, CLIP2, CLN5, CLPB, CLSTN1, CLSTN3, CLU, CNIH4, CNNM1, CNOT7, CNST, CNTD1, CNTN4, COA8, COASY, COG7, COL4A3, COMT, COPA, COPB1, COPE, COPS4, COX10, COX5B, CPEB4, CPT1A, CPT1C, CPXM2, CR1, CRADD, CREG1, CRTC1, CSE1L, CSN2, CSPP1, CTC1, CTCF, CTNS, CTR9, CTSA, CUL1, CWC25, CWC27, CWF19L1, DACH2, DAD1, DAPK3, DCAF4, DCAF5, DCPH1, DCPS, DCTN1, DCTN2, DCUN1D5, DDA1, DDB1, DDX11, DDX17, DDX42, DDX49, DDX55, DECR1, DECR2, DEK, DENR, DERL2, DET1, DFFB, DGAT2, DGKE, DGKH, DHRS3, DHX36, DHX8, DIDO1, DIP2B, DIPK2B, DKC1, DLL4, DOCK9, DOK2, DOLK, DPH1, DPH6, DPM2, DPP7, DPYD, DRAM2, DRG1, DTX3, DUS1L, DUT, E2F6, EDNRA, EDNRB, EDRF1, EED, EEF1B2, EEF1D, EFNB1, EHD3, EIF2A, EIF2D, EIF3C, EIF3D, EIF3H, EIF3I, EIF3L, ELFN1, ELK3, ELMO2, ELOA, ELOF1, ELP4, ELP6, EMC4, EMSY, ENDOU, ENPP4, ENPP5, ENY2, EOGT, EPAS1, EPB42, EPC1, EPN3, EPS8, ERCC5, ERCC8, EREG, ERF, ERG, ERH, ESAM, ESR1, ESRRG, ETAA1, ETV5, EVA1C, EVL, EXD2, EXOC1, EXOC6, EXOC8, FADS6, FANCE, FANCF, FARP1, FASTKD4, FBH1, FBLN1, FBXL4, FBXO3, FBXO4, FBXO40, FBXO6, FBXW2, FCGBP, FEN1, FEZ1, FGD2, FGD3, FGD5, FGFR4, FGL1, FHDC1, FIG4, FIGN, FITM2, FKBP5, FKRP, FKTN, FLAD1, FLI1, FLNB, FLOT1, FLRT3, FMNL2, FMO1, FMO5, FNBP1, FNBP4, FNTA, FOSB, FOXJ2, FRRS1, FRS2, FRZB, FSD1L, FSTL3, FUT8, FYCO1, FZD7, GALK2, GALT, GAR1, GATA2, GATC, GCDH, GCFC2, GCNA, GCSH, GDAP2, GDE1, GET1, GFI1B, GFOD2, GFPT1, GFRA1, GGH, GGT7, GID4, GIGYF2, GINM1, GINS3, GLIS2, GLRX3, GLRX5, GNL3, GNPNAT1, GOLM1, GOPC, GOSR1, GPAM, GPBP1, GPR61, GPR83, GPT, GRHPR, GRIK5, GRN, GSDMA, GSTA2, GSTCD, GSTZ1, GTSE1, GUF1, H1-10, H2AZ1, HABP4, HACD1, HACE1, HBB, HCK, HCN2, HDAC2, HDAC3, HDAC8, HDHD5, HELQ, HELT, HELZ, HELZ2, HEMGN, HEPH, HEY2, HINFP, HIPK1, HIPK2, HK1, HM13, HMGB2, HMOX2, HNRNPK, HPGDS, HPSE, HSD17B10, HSDL2, HSPB2, HTT, HUS1, IBTK, ICAM5, ID2, IER5, IFRD1, IFT20, IFT22, IGF1R, IGF2R, IGSF3, IKZF1, IKZF5, IL34, IL4R, ILF3, IMP4, INF2, ING2, INTS12, INTS8, INTS9, IPMK, IQUB, IRAG2, IRF4, ITGAM, ITPA, ITPK1, ITPKA, ITPKB, ITPR1, ITPRID2, IVD, JAGN1, JCAD, JPH2, JPH3, KALRN, KAT7, KCMF1, KCNA4, KCNE3, KCNH4, KCNK3, KCNS3, KCNT1, KCNV2, KCTD2, KCTD8, KDM2B, KDM7A, KDM8, KIF11, KIF1B, KIF3C, KIT, KLF3, KLF4, KLHL8, KLRG1, KMT2C, KMT5A, KNTC1, KY, LAMA3, LAMA4, LAMB3, LAMP1, LATS2, LBH, LCMT1, LDB1, LDB2, LDHD, LDLRAP1, LENG1, LGMN, LIMK2, LIN7B, LIPC, LIPE, LLPH, LMBR1, LMF2, LMO2, LMOD3, LONP2, LOXL1, LOXL4, LPIN2, LPP, LRCH2, LRIG2, LRRC4, LRRK1, LRRN4, LRWD1, LSG1, LSM12, LSM4, LUZP2, LY6E, LYAR, LYN, LYRM2, MACF1, MADD, MAEA, MAGT1, MAK, MAK16, MAL, MAML1, MAML2, MAP7, MAPDA, MAPK3, MAPKAP1, MAST2, MAST3, MBNL1, MBP, MCAM, MCFD2, MCM2, MCM4, MCMBP, MCUR1, MDM4, MEAF6, MED13, MED17, MED19, MED20, MED21, MED23, MED24, MED27, MED6, MEF2C, MEGF9, MEX3B, MFAP1, MFSD1, MGAT1, MGAT2, MIEF1, MIEN1, MIER1, MIIP, MITF, MKNK1, MKS1, MLH3, MLST8, MMP11, MMP28, MMRN2, MMS19, MOB1B, MOCS1, MORN4, MPHOSPH9, MPPE1, MPV17, MRC2, MRTFA, MSH2, MSH3, MSRB3, MSTN, MTA3, MTCH1, MTCL1, MTFR2, MTG1, MTMR2, MTMR6, MTPAP, MTPN, MTUS1, MUL1, MUSK, MYCBP, MYCT1, MYF6, MYG1, MYH1, MYH11, MYLK, MYLK3, MYO10, MYO1C, MYO1D, MYO5A, MYOF, MYOZ3, MYRIP, MYSM1, N4BP2, N4BP3, NAAA, NACA, NACAD, NAF1, NAT10, NAV1, NBEA, NBN, NCAM1, NCBP2, NCDN, NCKAP1L, NCOA4, NCOA7, NDE1, NEFL, NEFM, NEK2, NEK4, NEK8, NELFB, NEMP1, NEMP2, NETO2, NFASC, NFKB2, NFX1, NFYA, NFYC, NGEF, NGLY1, NIBAN1, NICN1, NIP7, NIPA2, NIPBL, NKRF, NLE1, NMT1, NOB1, NOL6, NOLC1, NOP16, NOP58, NPAS2, NPC1, NPFFR1, NPHP1, NPHP3, NPLOC4, NPM1, NPNT, NPR1, NR3C2, NRBF2, NRBP1, NRCAM, NRDC, NRG2, NRP2, NSA2, NSD1, NSG1, NSL1, NSMF, NTMT2, NUAK1, NUDT21, NUDT3, NUP35, NUP43, NUP54, NUP62, NUP88, NUSAP1, NUTF2, NXN, NYX, OAT, OAZ1, OGA, OGG1, OLFM1, ORC2, ORC6, OSBP2, OSMR, OTUD3, OXLD1, P2RX1, P4HTM, PALD1, PALLD, PALM, PALM2AKAP2, PALMD, PAOX, PAQR7, PAQR9, PARP6, PARVB, PATL2, PBX3, PCBP3, PCDH1, PCGF1, PCID2, PCNA, PCSK4, PCSK6, PCSK7, PDCD2, PDCD6, PDCL3, PDK2, PDP1, PDP2, PDS5B, PDXK, PDZD7, PEX10, PEX13, PEX16, PFDN1, PGM5, PGPEP1, PHAX, PHC2, PHF10, PHF12, PHF13, PHF19, PHF5A, PHGDH, PHRF1, PI4KA, PI4KB, PIBF1, PID1, PIGC, PIGS, PIK3R1, PIK3R2, PIM3, PIN1, PINX1, PJA2, PLAT, PLB1, PLCB4, PLCG1, PLCG2, PLCH1, PLCL1, PLIN2, PLK4, PLP2, PLRG1, PMF1, PMM2, PMS2, PMVK, PNKD, PNMT, PNO1, PNPO, PNRC2, POC1B, POC5, POFUT3, POFUT4, POLR1C, POLR1D, POLR1F, POLR2A, POLR2L, POMT2, PPARD, PPIA, PPIC, PPIL3, PPIP5K1, PPM1A, PPOX, PPP4R4, PPP6R3, PPTC7, PPWD1, PRDM4, PRDX4, PRELP, PREX1, PRKDC, PROCR, PROM2, PRPF18, PRPF3, PRR18, PRR33, PRR5L, PRTG, PSIP1, PSMD1, PSMD2, PSMD3, PSMD6, PSMG2, PSPC1, PTBP1, PTBP2, PTGR2, PTH2, PTPRG, PTPRJ, PTPRU, PUM1, PUSL1, PYM1, RAB14, RAB1A, RAB24, RAB2A, RAB30, RAB43, RAB44, RAB7A, RAD18, RAD52, RADIL, RAP1A, RAPSN, RASA1, RBFA, RBM18, RBM39, RBM45, RBMS3, RCAN2, RCC1, RCL1, RD3, RDH5, RECQL5, RER1, RERE, REV1, RFC3, RFC4, RFC5, RFESD, RFFL, RFK, RFTN2, RFX2, RGN, RGS12, RGS16, RGS3, RGS8, RGSL1, RHAG, RHD, RHOG, RHOQ, RHOU, RIOK1, RIT1, RMDN3, RNASE8, RND3, RNF14, RNF25, RNF34, RNFT1, RNH1, RNLS, ROBO4, ROCK1, RORB, RPAP1, RPN1, RPP30, RPP38, RPRD2, RPRM, RRAGA, RSF1, RSL24D1, RSPH1, RSU1, RTCB, RUNDC1, RUNX1T1, RUSC2, RWDD3, RXRA, SACS, SAFB2, SAMD1, SAMD8, SARM1, SARNP, SASH1, SASS6, SAT1, SBK1, SBK2, SBNO2, SCN2A, SCN3A, SCO1, SCP2, SCRIB, SCYL3, SDC3, SDK1, SDR16C5, SEC13, SELENOK, SENP2, SENP8, SERPINF1, SESN1, SESN3, SETD5, SF3A1, SF3B6, SFRP4, SGF29, SGK3, SGSM2, SH2B3, SHE, SHOC2, SIDT2, SIK3, SIL1, SIX4, SKA3, SLC1A4, SLC25A16, SLC25A26, SLC25A28, SLC25A37, SLC30A10, SLC30A4, SLC37A2, SLC37A3, SLC38A11, SLC44A3, SLC46A2, SLC66A1, SLC67A2, SLC9D1, SLK, SMAD6, SMAD7, SMARCB1, SMC3, SMC5, SMG5, SMNDC1, SMOX, SMPDL3A, SMTN, SMYD5, SND1, SNIP1, SNRK, SNRPD1, SNTB1, SNX1, SNX10, SNX12, SNX13, SNX16, SNX2, SNX20, SOCS2, SOX13, SOX6, SOX9, SPAG1, SPCS3, SPG21, SPHK1, SPSB1, SPTLC2, SRBD1, SRMS, SRPK1, SRPK2, SRRD, SRRM1, SSBP3, SSRP1, SSU72, ST6GAL1, STAG2, STBD1, STIM1, STK10, STK26, STN1, STRBP, STX18, STX2, STX6, STX8, STYX, SUFU, SUGP1, SULF2, SUMO1, SUN2, SUPT16H, SUPV3L1, SURF1, SVBP, SYDE2, SYNC, SYNE1, SYNE3, SYNPO, SYVN1, TACC1, TAF11, TAF12, TAF1A, TAF5L, TAF7, TAL1, TAMM41, TANC2, TANK, TAOK3, TAP1, TASOR, TBC1D32, TBCEL, TBX1, TBX3, TCAF2, TCAIM, TCEA3, TCF12, TDRKH, TECRL, TECTA, TEK, TELO2, TENT2, TERT, TEX10, TFDP2, TFRC, TGFB2, TGM2, THAP5, THAP7, THOC2, THOC7, THSD1, THYN1, TICRR, TIMM10, TIMM22, TIMM9, TIMP2, TIMP3, TIPIN, TIRAP, TLN1, TLR3, TLR6, TMBIM1, TMC7, TMCO1, TMED2, TMEM67, TMEM9, TMLHE, TMOD3, TMUB1, TMX3, TMX4, TNIK, TNKS2, TNPO1, TNPO3, TOE1, TOMM20, TOMM34, TOMM7, TOR1B, TOR3A, TPGS2, TPM2, TPP2, TPR, TPRG1L, TPT1, TPTE2, TRA2A, TRAF1, TRAK2, TRIB1, TRIM24, TRIM28, TRIM7, TRIOBP, TRIP4, TRIT1, TRMT1, TRMT1L, TRMT44, TRMT5, TRMT61A, TRNT1, TSLIG1, TSNAX, TSPO, TSR1, TTC3, TTC38, TTC4, TTF2, TTLL4, TTLL5, TTLL7, TTPA, TTPAL, TUBGCP6, TXLNB, TYRP1, TYW1, TYW2, UBA1, UBA3, UBAC1, UBE2B, UBE2H, UBE2K, UBE2T, UBE2Z, UBE3B, UBE4A, UBE4B, UBQLN2, UBR1, UBTD1, UBXN4, UCK1, UCKL1, UFD1, UGDH, UNK, UPP2, UQCC1, UQCC5, UTP15, UTP20, UTP25, UTP3, UVRAG, UXS1, UXT, VAMP7, VAMP8, VAPA, VAPB, VASH1, VAV3, VDAC1, VEGFD, VGLL3, VMP1, VNN2, VPS18, VPS28, VPS41, VPS53, VPS54, VPS8, VWA8, VWC2, WBP2, WBP4, WDFY1, WDFY2, WDR26, WDR35, WDR45B, WDR5, WDR7, WDR70, WDR73, WDR75, WDR77, WDR91, WDTC1, WEE1, WEE2, WFDC2, WIPI2, WNK2, WNK4, WNT11, WNT5A, WSB2, WTIP, XKR6, XKR8, XPA, XPC, XYLT2, YDJC, YIPF3, YIPF4, ZBTB3, ZC4H2, ZFHX3, ZFP2, ZFPM1, ZFYVE19, ZMIZ2, ZMYM2, ZNF76, ZNF91, ZNFX1, ZNG1A, ZPR1, ZYX, ZZZ3
